Gene lists read by software from the paper's tables and supplementary files (Rummagene). Names were converted to human gene symbols, whatever the organism studied; row order is not kept.

Genes (6): ATXN3, C9orf72, JUP, SCFD1, SLC9A8, TRIP11
Column: Data_Sheet_1.docx-1-gene
Caption: (SNPs) and genes causally associated with ALS (McMahon et al., 2019) (Table 1 and **Supplementary Table S1**)  Click here for additional data file

Paper: PMC7714931
